Source: Rummagene, which extracts columns of genes from supplementary tables. Genes are given as human symbols even where the study used another organism, and not in the table's order.

Genes (44): DDI2, KPNA5, GLMN, SLC5A9, LIN28B, PRTG, LIMD2, PTAR1, TMEM135, HAND1, LRIG3, IGDCC4, NOM1, ZNF644, MEX3C, IGF2BP1, SH3RF1, COIL, USP24, KANSL1, SMARCAD1, IGF1R, DMD, MAP4K3, TGFBR1, ONECUT2, SPRYD4, FIGNL2, VCF1, SLC10A7, NHLRC3, ARID3A, ZNF280B, PARP11, USP38, COL14A1, SLC20A1, NAP1L1, ADRB2, NKAPD1, GATM, HMGA2, DCLRE1B, GDF6
Column: WO-18-23274.nxml--Unnamed_2
Caption: targets of let-7d predicted by TarBase (DIANA Tools) and miRDB have been shown in **Table 1A**  Predicted target genes for: A) let-7d-5p and B) for let-7d-3p (let-7d*). Let-7d-5p has over 300 and let-7d-3p has 40 predicted target genes. Some of them have been experimentally validated. Data obtained from miRDB and TarBase databases. Target scores equal to and over 0.8 (for A) and 0.7 (for B) have been choosen as criteria for let-7d targets; *target score taken from TarBaseGene symbolLIN28BZNF280BSLC20A1TMEM135IGF1RKPNA5HAND1TGFBR1SMARCAD1USP24LRIG3DDI2ONECUT2SLC10A7IGF2BP1ARID3APRTGSPRYD4HMGA2FAM104ANAP1L1USP38COILC11orf57ZNF644LIMD2ADRB2DCLRE1BGATMFIGNL2IGDCC4GLMNCOL14A1DMDNHLRC3SLC5A9GDF6MAP4K3MEX3CNOM1SH3RF1PTAR1KIAA1267PARP11

Paper: PMC4248056
